Paper: PMC4771175 (part 8 of 21)
Source: Rummagene, which extracts columns of genes from supplementary tables. Genes are given as human symbols even where the study used another organism, and not in the table's order.

Column: pcbi.1004765.s016.xlsx-A_Reactome_gene_lists-Unnamed_48
Genes (323): ACMSD, ACSF3, ADD1, ADORA2A, AKT3, ALG12, ANKRD1, AP1G1, ARHGAP9, ARHGEF16, ARHGEF2, ARHGEF3, ARPC1A, ARSG, ASB4, ATG5, ATP6AP1, BTK, CACNA1C, CALCRL, CALM1, CAMK2A, CAMK2B, CAMK2G, CBL, CCL22, CCNC, CCND3, CCR3, CCR9, CD19, CDC25C, CDKN1B, CENPT, CEP63, CEP83, CHMP4A, CHST2, CKAP5, CKB, CLDN5, CLTC, CNKSR1, CNKSR2, COL15A1, COL9A1, COL9A2, COP1, CRB3, CREB1, CSF2RA, CSF2RB, CSK, CTDP1, CUL2, CUL3, CXCR3, CYP24A1, CYP2R1, CYP51A1, DAB2IP, DACT1, DCLRE1A, DCN, DCTN2, DGKI, DLG3, DSE, DSP, DUSP1, DUSP10, DUSP9, DYNC2LI1, DYNLL2, EDEM2, EPC1, EPHB3, ERBB2, ERBB3, ERBB4, ERCC6L, ETS1, F11R, F2RL1, FBXO2, FEN1, FGF1, FGF16, FGF17, FGF18, FGF19, FGF9, FGFR4, FOXO1, FYN, GALNT15, GLO1, GNB1, GNG11, GNG3, GNGT1, GPD1, GSR, GSTZ1, GTF3C1, H2AC18, H2AC20, H2AZ1, H2BC13, H2BC15, H2BC26, H2BC5, HES1, HJURP, HLA-DRB4, HMG20B, HSP90B1, ICAM1, IFT57, IGF1, INCENP, INPP5J, IQGAP1, IRF7, IRF9, ITGAV, ITGB2, ITPR1, JAK1, KAT2A, KAT5, KCNH1, KCNJ12, KIF24, KNTC1, L1CAM, LAT, LIG3, LPIN1, LPIN2, LPL, LYN, LYZ, MAP2K4, MAPK11, MAPKAPK2, MAPKAPK3, MAPRE1, MCF2L, MCM5, MED13, MED31, MEF2C, MIA3, MIB1, MMP20, MNAT1, MRE11, MRPL49, MRPL50, MRPL51, MSH4, MT-ND3, MTA3, MUC20, MYD88, NADK, NCBP1, NDST4, NDUFAF2, NEDD1, NELFB, NEU3, NFKB1, NFKB2, NFKBIA, NME1, NOD1, NRG3, NUP153, NUP155, NUP160, NUP37, NUP58, NUP85, OCRL, OFD1, OR11H2, P2RX1, PABPN1, PAK2, PATL1, PCNA, PDE1A, PDPK1, PDZD11, PFN1, PHKA2, PIK3CB, PIK3R1, PLCB1, PLCB3, PLIN1, PLK1, PML, POLD1, POLR2A, POLR2D, POLR2E, POLR2H, POLR2J, POM121, PPP1CC, PPP1R12A, PPP2CB, PRIM1, PRKAA2, PRKAG2, PRKAR1B, PRKCD, PRKCG, PSENEN, PSMA6, PSMB10, PSMB2, PSMB7, PSMB8, PSMC1, PSMC2, PSMC3, PSMC5, PSMD1, PSMD10, PSMD11, PSMD12, PSMD14, PSMD2, PSMD3, PSMD5, PSMD6, PSMD7, PSMD8, PSMD9, PSME1, PSME2, PSME3, PSME4, PSMF1, PTGES, RAC1, RAD50, RAD51C, RBBP4, RBX1, RFC2, RFC3, RHAG, RHOA, RIPK3, RMI1, RNF146, RPL11, RPL23A, RPL29, RPL3, RPL36A, RPL37A, RPL39, RPL41, RPL5, RPL7A, RPL8, RPS27A, RPS3, RPS3A, RPS9, RTCB, RUVBL1, RXRB, RYR3, SDC3, SEC24B, SEC24D, SFN, SLC2A6, SLC38A1, SLC7A7, SMARCA5, SMARCD3, SMO, SMURF1, SNW1, SPTAN1, SRSF5, SSR1, ST3GAL1, ST8SIA2, STIM1, SYCP1, SYN3, SYNJ1, SYVN1, TAF1, TAF11, TBL1XR1, TGFB1, TGOLN2, TGS1, TMOD4, TMPO, TOMM40, TPR, TUBB2B, TXNL4A, UBA52, UBB, UBC, UBE2V1, UBE2V2, UBTF, VAV3, VBP1, WEE1

Column: pcbi.1004765.s016.xlsx-A_Reactome_gene_lists-Unnamed_49
Genes (324): ACO2, ACSL1, ADD2, ADORA2B, ALG13, ANGPT1, AP1M1, APOA1, ARHGDIA, ARHGEF17, ARHGEF3, ARHGEF4, ARPC1B, ARSH, ASB5, ATP6V0A1, B2M, BTRC, CACNA1D, CALU, CAMK2B, CAMK2D, CAMK4, CASR, CCL23, CCNE1, CCNH, CCR4, CD19, CD28, CDC26, CENPU, CEP70, CEP89, CHMP4B, CHRM2, CHST3, CHUK, CKM, CLASP1, CLDN6, CLTCL1, CNKSR2, CNOT9, COL16A1, COL4A1, COL9A2, COL9A3, CREB1, CSF2, CSF2RB, CSK, CTNNA1, CUL3, CUL5, CXCL12, CXCR4, CYP26A1, CYP2S1, CYP7A1, DAB2IP, DCLRE1B, DCTN3, DGKK, DKK1, DLG4, DSEL, DUSP10, DUSP16, DYNLL1, E2F1, EDEM3, EGF, ELANE, EPHB4, ERBB3, ERBB4, EREG, ESPL1, ETS2, EZH2, F2RL2, FBXO27, FGF10, FGF17, FGF18, FGF19, FGF2, FGFR1, FOXO1, FOXO3, FURIN, GAB1, GALNT16, GNB2, GNG12, GNG4, GNGT2, GPD1L, GTF3C2, H2AC21, H2BC12L, H2BC14, H2BC17, H2BC21, H2BC9, HAGH, HDAC1, HES5, HLA-DRB5, HPGDS, HSPA5, HSPA8, ICAM2, IFNA1, IFNB1, IFT88, IGL, INHA, INPP5K, ITGAM, ITGAX, ITGB1, ITGB3, ITGB3BP, ITPR1, ITPR2, JAK1, KAT2A, KAT2B, KCNH2, KCNJ15, LAMA1, LCP2, LMNB1, LPIN2, LPIN3, LRAT, MAD1L1, MALT1, MAP2K6, MAPK14, MAPKAPK3, MAPRE1, MCM6, MDC1, MED13L, MED4, MEF2A, MFGE8, MIB2, MIS12, MMP3, MRPL50, MRPL51, MRPL52, MSH5, MT-ND4, MUC21, MUS81, MX1, MYD88, NADSYN1, NAPA, NCBP2, NCOR1, NDUFAF3, NEK2, NELFCD, NET1, NEU4, NFKB1, NFKBIA, NFKBIB, NFRKB, NME2, NOD2, NRG4, NSD2, NUP155, NUP160, NUP188, NUP42, NUP43, NUP88, OR11H4, PAFAH1B1, PAK3, PAPOLA, PATJ, PDE10A, PDE1B, PDS5A, PHKB, PICALM, PIK3C3, PIK3R1, PIK3R2, PLCB2, PLEK, PLK4, PLN, PLTP, POLD2, POLR1A, POLR1H, POLR2B, POLR2E, POLR2F, POLR2K, POM121, POP1, PPP1R12B, PPP2R1A, PPP3CA, PRIM2, PRKAB1, PRKAG3, PRKAR2A, PRKCE, PSMA7, PSMB11, PSMB3, PSMB8, PSMB9, PSMC2, PSMC3, PSMC4, PSMC6, PSMD10, PSMD11, PSMD12, PSMD13, PSMD2, PSMD3, PSMD4, PSMD6, PSMD7, PSMD8, PSMD9, PSME1, PSME2, PSME3, PSME4, PSMF1, PTGES3, RAC2, RAD9A, RAI1, RBBP7, RBBP8, RBPJ, RFC3, RFC4, RHBG, RHOB, RIGI, RMI2, RPL12, RPL24, RPL3, RPL30, RPL37, RPL38, RPL3L, RPL5, RPL6, RPL8, RPL9, RPS27A, RPS3A, RPS4X, RPS6KA1, RPSA, RXRG, SCNN1A, SDC1, SDC4, SEC24C, SEC31A, SEH1L, SHC1, SKP1, SLC2A4, SLC2A7, SLC38A2, SLC7A8, SMARCA4, SMARCA5, SMURF2, SOS1, SP1, SRSF6, SSTR3, ST3GAL2, ST3GAL3, ST8SIA3, STK24, SULT1A3, SUMO1, SYCP2, SYK, SYNJ2, SYT1, TAF10, TAF12, TATDN2, TFAM, TGFB2, TNNC1, TOMM5, TP53, TPD52, TPR, TUBB3, U2AF1, UBA52, UBB, UBC, UIMC1, USP2, XRN2, YBX1, YES1

Column: pcbi.1004765.s016.xlsx-A_Reactome_gene_lists-Unnamed_50
Genes (319): ACOT1, ACSL3, ADD3, ADORA3, ALG14, ANXA1, AP1M2, APOA2, ARHGDIB, ARHGEF18, ARHGEF4, ARHGEF6, ARPC2, ARSI, ASB6, ATP6V0A2, BAD, CACNA1G, CALM1, CAMK2D, CAMK2G, CAMKK1, CAP1, CCK, CCL25, CCNE2, CCNT1, CCR5, CD28, CD80, CDC27, CEP72, CEP97, CFTR, CHMP4C, CHRM4, CHST5, CKMT1A, CLASP2, CLDN7, CLEC5A, CLVS1, CNOT12, COL17A1, COL4A2, COL9A3, COLGALT1, CREB1, CRK, CSF2, CSF2RA, CSK, CTNNB1, CUL3, CUL5, CXCR4, CXCR5, CYP26B1, CYP2U1, CYP7B1, CYSLTR1, DAB2IP, DCLRE1C, DGKQ, DKK2, DLG4, DUSP16, DUSP2, DYNC1H1, DYNLL2, EGFR, ELOC, EPB41L1, EPHB6, ERBB4, EREG, EXT1, EZH2, F2RL3, F5, FADD, FBXO3, FBXO5, FBXW11, FGF16, FGF18, FGF19, FGF2, FGF20, FGFR2, FOXO3, FOXO4, FURIN, FYN, GALNT18, GATAD2A, GNB3, GNG13, GNG5, GRB2, GTF3C3, H2AC20, H2BC11, H2BC15, H3-3A, H3C1, H3C15, H4C1, HACD1, HDAC8, HELZ2, HEY1, HLA-E, HSPA9, HYOU1, ICAM3, IDH2, IFNA10, IHH, INHBA, INPPL1, ITGB1, ITGB2, ITGB3BP, ITPR1, ITPR2, ITPR3, JAK2, JAM2, JUN, JUP, KAT2B, KCNH3, KCNJ16, KIF18A, LAMB1, LIG1, LPIN3, LRP1, LYN, MAD2L1, MAP2K7, MAP3K7, MAPK3, MARK4, MAT1A, MBOAT1, MCM7, MED14, MED6, MEF2A, MEF2C, MMP7, MRE11, MRPL51, MRPL52, MRPL53, MT-ND4L, MUC3A, MX2, MYC, NAMPT, NAPB, NAT8, NBN, NCOR2, NDC80, NDUFAF4, NELFE, NFKB1, NFKB2, NFKBIB, NGEF, NINL, NLRC5, NME4, NSD2, NUP160, NUP188, NUP205, NUP50, NUP93, OR11H6, OSBP, PARP1, PCBP1, PCM1, PDE11A, PDE1C, PDGFA, PDPK1, PDS5B, PHKG1, PIK3C2A, PIK3CA, PIK3R2, PIK3R3, PLCB3, PLG, PNLIP, POLD3, POLR1B, POLR2C, POLR2F, POLR2G, POLR2L, POP4, PPP1R14A, PPP2CA, PPP2R1A, PPP2R1B, PPP3CB, PRKAB2, PRKAR2B, PRKCG, PSMA1, PSMA8, PSMB2, PSMB4, PSMB9, PSMC1, PSMC3, PSMC4, PSMC5, PSMD1, PSMD11, PSMD12, PSMD13, PSMD14, PSMD3, PSMD4, PSMD5, PSMD7, PSMD8, PSMD9, PSME1, PSME2, PSME3, PSME4, PSMF1, PTEN, PTGIS, RAD21, RAD9B, RBX1, RFC4, RFC5, RHCG, RHOA, RHOG, RORA, RPA1, RPL13, RPL26, RPL30, RPL31, RPL37A, RPL39, RPL4, RPL6, RPL7, RPL9, RPLP0, RPS27A, RPS4X, RPS4Y1, RPS6KA2, RSF1, S100A12, SCNN1B, SDC2, SEC24D, SEL1L, SERPINA1, SLC2A8, SLC38A3, SLC7A9, SMURF2, SNAP23, SNU13, SNW1, SOS2, SQLE, SRSF7, ST3GAL3, ST3GAL4, ST8SIA4, STK26, SUMO1, SYCP3, SYVN1, TAF11, TAF13, TCF4, TCP1, TFB1M, TGFB3, THRA, TLN1, TNNC2, TOMM6, TP53, TPD52L1, TPR, TPTE, TRPC1, TUBB4A, U2AF2, UBA52, UBB, UBC, UNC13B, USP21, USP7, UST, VRK1, WDR77, YWHAB, ZCRB1

Column: pcbi.1004765.s016.xlsx-A_Reactome_gene_lists-Unnamed_51
Genes (320): ACOT11, ACSL4, ADRA1A, AFDN, ALB, ALG2, AP1S1, APBB1IP, APOA5, ARHGDIG, ARHGEF2, ARHGEF6, ARHGEF7, ARPC3, ARSJ, ASB7, ATP6V0A4, BAIAP2, CACNA1H, CALR, CAMK2G, CAMK4, CAPZA1, CASK, CCKAR, CCL27, CCNH, CCNT2, CCR6, CD80, CD86, CDC45, CEP76, CETN2, CHMP5, CHST6, CIT, CKMT2, CLDN8, CLIP1, CLVS2, CNKSR1, CNR1, COL18A1, COL4A3, COLGALT1, COLGALT2, CRKL, CSF2, CSF2RA, CSF2RB, CTNND1, CUL3, CUL7, CXCR6, CYP26C1, CYP2W1, CYP8B1, CYSLTR2, DAB2IP, DDB1, DGKZ, DKK4, DLG4, DNAJC3, DUSP1, DUSP2, DUSP4, DYNC1I2, E2F1, ELOB, ERBB2, EREG, ERLEC1, EXT2, F8, FAS, FBXO4, FFAR1, FGA, FGF17, FGF19, FGF2, FGF20, FGF22, FGFR3, FOS, FOXO4, FRS2, FYN, GABBR1, GALNT2, GATAD2B, GNB4, GNG2, GNG7, GSK3A, GTF2A1, GTF3C4, H2BC12, H2BC17, H2BC21, H2BC26, H4C1, HACD2, HDAC1, HDAC8, HEY2, HIPK1, HLA-DMA, HLA-F, HSPG2, HSPH1, ICAM4, IDH3A, IFNA14, IGFBP1, IGLL5, INCENP, INHBB, INTU, ITGB2, ITPR2, ITPR3, JAM3, JUN, KCNH4, KCNJ2, KDM6B, KIF18A, KIF2A, LAMC1, LCLAT1, LRP10, MAP3K1, MAPK1, MAPK3, MAPK7, MAPRE1, MASP1, MAT2A, MBD2, MBOAT2, MCM8, MED15, MED7, MEF2C, MID1, MIS18A, MKS1, MMP9, MRPL52, MRPL53, MRPL54, MT-ND5, MUC3B, MUS81, MYD88, NAPG, NAPRT, NBN, NCOR1, NDE1, NDUFAF5, NFATC1, NFKB1, NFKB2, NFKBIA, NGF, NLRX1, NMT1, NOD1, NT5C, NUDT21, NUP188, NUP205, NUP210, NUP54, NUP98, OAS1, OBSCN, ODF2, OR11H7, PABPN1, PALB2, PARP2, PCBP2, PCNT, PDE1A, PDE4A, PDGFB, PHF21A, PHKG2, PIK3CA, PIK3CB, PLCG1, PLCG2, PLPP1, PNLIPRP1, POLA1, POLD4, POLR1C, POLR2D, POLR2G, POLR2H, POM121, POP5, POT1, PPP2CA, PPP2CB, PPP2R3B, PPP3R1, PRKACA, PRKAG1, PSMA2, PSMB1, PSMB3, PSMB5, PSMC1, PSMC2, PSMC4, PSMC5, PSMC6, PSMD10, PSMD12, PSMD13, PSMD14, PSMD2, PSMD4, PSMD5, PSMD6, PSMD8, PSMD9, PSME1, PSME2, PSME3, PSME4, PSMF1, PTGR1, PUM1, RAB11A, RAC1, RAD52, RBBP8, RFC5, RHEB, RHOA, RHOB, RPA1, RPA2, RPL13A, RPL26L1, RPL31, RPL32, RPL38, RPL3L, RPL41, RPL7, RPL7A, RPLP0, RPLP1, RPS27A, RPS4Y1, RPS5, RPS6KA3, RUNX1, RUVBL1, S100B, SCNN1D, SDC3, SEC31A, SHC1, SHH, SLC2A9, SLC38A4, SP1, SQSTM1, SRC, SREBF1, SRSF9, ST3GAL4, ST3GAL6, ST8SIA5, STX4, STX5, SYNE1, TAF12, TAF1A, TAF1L, TATDN2, TCF7, TFB2M, THRB, TJP1, TNC, TNKS, TNNI1, TOMM7, TP53, TP53BP1, TPP1, TPTE2, TRNT1, TTC8, TUBB4B, TXNDC5, UBA52, UBB, UBC, UPF3B, USP4, UVSSA, VAMP2, VAV1, VCAN, VRK2, XRCC4, XRN1, YWHAE, ZMAT5

Column: pcbi.1004765.s016.xlsx-A_Reactome_gene_lists-Unnamed_52
Genes (310): ACOT12, ACSL5, ADRA1B, ALG3, ANKH, AP1S2, APLN, ARHGEF11, ARHGEF25, ARHGEF7, ARHGEF9, ARPC4, ARSK, ASB8, ATP6V0B, BCL10, BMAL1, CACNA1I, CAMKK1, CANX, CAPZA2, CAT, CCKBR, CCL28, CCP110, CCR7, CD2BP2, CD86, CDC6, CDKN1A, CEP78, CHAT, CHMP6, CHST7, CKAP5, CLDN9, CNDP2, CNEP1R1, CNIH1, CNKSR2, CNR2, COL19A1, COL4A4, COLGALT2, CRTAP, CSF2, CSF2RA, CSF2RB, CSK, CXCL8, CYBA, CYP27A1, CYP39A1, DAB2IP, DDB2, DLG4, DOCK2, DST, DUSP1, DUSP10, DUSP4, DUSP5, DVL1, DYNLL1, EGF, ERBB3, FADD, FASLG, FBXO44, FBXW7, FDX1, FFAR2, FGA, FGB, FGF18, FGF2, FGF20, FGF22, FGF23, FGFR4, FMOD, FOLR1, FRS2, FYN, FZR1, GABBR2, GALNT3, GIT1, GNB5, GNG3, GNG8, GPS2, GSK3B, GTF2A2, GTF3C5, H2AC18, H2BC13, H2BC18, H2BC26, H3C1, HACD3, HECW1, HEYL, HIPK2, HLA-DMB, HLA-G, IDH3B, IFITM1, IFNA16, INCENP, INHBC, IQCE, ITGB3, ITGB3BP, ITPR3, JARID2, KCNB1, KCNH5, KCNJ3, KIF2A, KIF2B, KLK2, KRAS, LBP, LPCAT1, LRP12, MAP2K1, MAP2K3, MAP3K7, MAPK1, MAPK3, MAPK8, MASP2, MAT2B, MBD2, MBD3, MBOAT7, MDC1, MED16, MED8, MIS12, MIS18BP1, MNAT1, MRPL53, MRPL54, MRPL55, MT-ND6, MT2A, MUC4, MYD88, NBN, NCOR2, NDE1, NDEL1, NDUFAF6, NFATC2, NFKB1, NFKBIA, NFKBIB, NFS1, NGFR, NMT2, NOD2, NPPA, NSF, NT5C1A, NUP107, NUP205, NUP210, NUP214, NUP58, NUP62, OAS2, OFD1, OR11L1, OTUD5, PALS1, PBRM1, PCF11, PCNA, PCOLCE, PDE1B, PDE4B, PDGFRA, PF4, PIK3CA, PIK3CB, PIK3R1, PKLR, PLK1, PLPP3, PNLIPRP2, POLA2, POLE, POLR1D, POLR2E, POLR2H, POLR2I, POP7, POT1, PPBP, PPP2CB, PPP2R1A, PPP3CA, PRDM9, PRIM1, PRKAG2, PRKAR2B, PRKCA, PRKCQ, PSMA3, PSMB10, PSMB4, PSMB6, PSMC2, PSMC3, PSMC5, PSMC6, PSMD1, PSMD11, PSMD13, PSMD14, PSMD2, PSMD3, PSMD5, PSMD6, PSMD7, PSMD9, PSME1, PSME2, PSME3, PSME4, PSMF1, PTGS1, RAB11FIP2, RAB5C, RAE1, RBBP4, RELB, RFC2, RHOA, RHOC, RPA1, RPA2, RPA3, RPL14, RPL27, RPL32, RPL34, RPL39, RPL4, RPL5, RPL7A, RPL8, RPLP1, RPLP2, RPS27A, RPS5, RPS6, RPS6KA5, RPTOR, RXRA, SAA1, SCNN1G, SDC4, SEH1L, SERPINA1, SHC1, SKP1, SLC30A1, SLC38A5, SMARCA5, SREBF2, ST3GAL5, ST8SIA6, STRAP, STXBP3, SYK, SYNE2, SYVN1, TAF13, TAF1B, TAF2, TCF7L1, TFDP1, TFG, TGS1, TIAM1, TJP2, TLN1, TNKS2, TNN, TNNI2, TOMM70, TP53BP1, TPR, TSEN15, TSPYL2, TUBB6, UBA52, UBB, UBC, UNC119B, VAC14, VAMP2, VDR, XAB2, XIAP, XRCC5, YWHAG

Column: pcbi.1004765.s016.xlsx-A_Reactome_gene_lists-Unnamed_53
Genes (303): ACOT13, ACSL6, ADRA1D, ALG5, ANO1, AP1S3, APLNR, ARHGEF12, ARHGEF3, ARHGEF9, ARPC5, ASB9, ATP6V0C, B3GLCT, BCL2, BCR, BDH1, BEX3, CACNA1S, CAPZB, CASK, CASP9, CBX2, CCL11, CCL3, CCR8, CDC14A, CDC42, CDC7, CDKN1B, CEP83, CHMP7, CHRNA1, CHST9, CLASP1, CNIH2, COL17A1, COL1A1, COL4A5, COP1, CPS1, CREB1, CRTAP, CSF2RA, CSF2RB, CSK, CSNK2A1, CUL3, CXCL1, CYBB, CYP27B1, CYP3A4, DAGLA, DLG4, DNA2, DUSP1, DUSP10, DUSP16, DUSP5, DUSP6, DVL2, E2F1, EEF2, EP300, ERBB4, F11R, F13A1, FAS, FBXO6, FDX2, FFAR3, FGB, FGF1, FGF19, FGF20, FGF22, FGF23, FGF3, FNTA, FOXO1, FUCA1, FYN, GAB1, GABRA1, GALNT4, GLB1, GNG10, GNG4, GNGT1, GRIN1, GTF2B, H1-0, H2AB1, H2AC20, H2AC4, H2BC14, H3-4, H3C15, H4C1, HACD4, HBEGF, HIF1A, HLA-DOA, ICAM1, IDH3G, IFNA17, IGH, IGL, INHBE, ITCH, ITGB3BP, ITGB5, KCNC2, KCNH6, KCNJ4, KDELR3, KIF18A, KIF2B, KIF2C, KLK7, L1CAM, LEF1, LGMN, LPCAT2, LRP2, MAP2K2, MAP2K4, MAP3K8, MAPK3, MAPK9, MASTL, MBD2, MBD3, MBL2, MED17, MED9, MGLL, MGST1, MNAT1, MRE11, MRPL54, MRPL55, MRPL9, MUC5AC, MYBL2, NCAM1, NCAPD2, NCSTN, NDUFA1, NDUFAF7, NEDD1, NFATC3, NFKB1, NFKB2, NFKBIB, NHP2, NMNAT1, NOD1, NSL1, NT5C1B, NUP107, NUP133, NUP210, NUP214, NUP35, NUP42, NUP85, OAS3, ODAM, OPTN, OR12D2, P3H1, PALB2, PARD3, PCBP2, PDCD7, PDE2A, PDE4C, PDGFRB, PDPK1, PELI1, PHF5A, PIAS1, PIAS4, PIK3R1, PIK3R2, PKM, PLEC, PLK4, PLPP2, POLD1, POLE2, POLR1E, POLR1G, POLR2F, POLR2I, POLR2J, PPBP, PPIA, PPP1CA, PPP2R1A, PPP2R1B, PPP3CB, PPP6C, PRIM2, PRKAG3, PRKG1, PSMA1, PSMA4, PSMB11, PSMB5, PSMB7, PSMC3, PSMC3IP, PSMC4, PSMC6, PSMD1, PSMD10, PSMD12, PSMD14, PSMD2, PSMD3, PSMD4, PSMD6, PSMD7, PSMD8, PSME1, PSME2, PSME3, PSME4, PSMF1, PTGS2, PUS1, RAD50, RANBP2, RASA1, RBBP7, RBX1, RFC3, RHOB, RHOG, RPA2, RPA3, RPL15, RPL27A, RPL34, RPL35, RPL3L, RPL41, RPL6, RPL8, RPL9, RPLP2, RPS10, RPS27A, RPS6, RPS7, RRAGA, SDCCAG8, SERPINE1, SGK1, SGSH, SH3D19, SKP1, SLC10A6, SLC30A2, SLC3A1, SNW1, SPO11, ST3GAL6, STAT6, STUB1, STX5, TAF1C, TAF1L, TAF3, TBC1D1, TBL1X, TCF7L2, TERF1, TFDP2, TGFA, TIAM2, TNNI3, TNR, TPP1, TSEN2, U2AF1, UAP1, UBA52, UBB, UBC, USP11, VAMP7, VAV1, VDAC1, VIM, WFS1, XPA, XRCC6, YES1, YWHAH, ZNF875

Column: pcbi.1004765.s016.xlsx-A_Reactome_gene_lists-Unnamed_54
Genes (296): ACOT2, ADRA2A, AGK, ALG6, ANO10, AP2A1, APP, ARHGAP8, ARHGEF16, ARHGEF4, ARRB1, ATG7, ATP6V0D1, B3GNT2, BCL2L1, BDH2, CACNB1, CAV1, CBL, CBX4, CCL16, CCL3L1, CCR9, CD44, CDC16, CDCA5, CDKN1A, CEP89, CHAT, CHRNA2, CHSY1, CHUK, CLASP2, CLINT1, CNIH3, COL1A2, COL6A1, CRB3, CRYM, CSF2, CSF2RB, CSK, CSNK2A2, CTSB, CUL3, CXCL10, CYP2A13, CYP3A43, DAB2IP, DAGLB, DET1, DTL, DUSP1, DUSP10, DUSP16, DUSP2, DUSP6, DUSP7, DVL3, E2F3, EIF2AK2, EREG, F2, FASLG, FBLIM1, FBXW11, FDXR, FGF1, FGF10, FGF2, FGF22, FGF23, FGF3, FGF4, FOXO3, FPR2, FUT3, GAB1, GAB2, GABRA2, GALNT5, GAS2, GLB1L, GNG11, GNG5, GNGT2, GRB2, GRIN2B, GTF2E1, H2AB1, H2AC18, H2AC25, H2AC6, H2AX, H2BC15, H2BC21, HLA-DOB, HNF4A, HSD17B12, HUS1, IFI27, IFNA2, IFT38, INS, IRS1, ITCH, ITGB6, KCNG2, KCNH7, KCNJ5, KHSRP, KIF18A, KIF2A, KIF2C, KIF3A, KLKB1, KNTC1, L2HGDH, LCK, LPCAT3, LRP8, LY86, MAP2K6, MAP3K7, MAPK1, MAPKAPK2, MCPH1, MED18, MGST2, MNAT1, MRPL55, MRPL9, MRPS10, MTA1, MUC5B, MYC, NBN, NCAPG, NCOA1, NDUFA10, NDUFB1, NEK2, NEURL1, NFKB2, NFKBIA, NMNAT2, NOD1, NOD2, NPM1, NT5C2, NUDC, NUP133, NUP153, NUP214, NUP35, NUP37, NUP88, OAS1, OASL, OBSCN, OR12D3, P3H2, PAFAH1B1, PARD6A, PARP1, PCYT1A, PDE3A, PDE4D, PELI2, PHF5A, PIAS3, PIK3CA, PIK3R2, PIK3R4, PIN1, PLCG1, PLRG1, POLD1, POLD2, POLK, POLR2A, POLR2E, POLR2G, POLR2J, POLR2K, PPM1L, PPP1CB, PPP1R3C, PPP2R1A, PPP2R1B, PPP2R5D, PPP3R1, PPP6R1, PRKCA, PRKCQ, PRKG2, PRL, PROS1, PSMA1, PSMA2, PSMA5, PSMB2, PSMB6, PSMB8, PSMC4, PSMC5, PSMD1, PSMD10, PSMD11, PSMD13, PSMD2, PSMD3, PSMD4, PSMD5, PSMD7, PSMD8, PSMD9, PSME2, PSME3, PSME4, PSMF1, PUS7, RAD21, RASA2, RB1, RB1CC1, RBX1, RCOR1, RELA, RFC4, RHOC, RING1, RND1, RPA3, RPL10, RPL17, RPL28, RPL35, RPL35A, RPL4, RPL5, RPL7, RPL9, RPLP0, RPN1, RPS10, RPS11, RPS27A, RPS7, RPS8, RRAGB, RTEL1, RUVBL1, SFI1, SGK2, SH3GL2, SIK1, SKP1, SKP2, SLC11A1, SLC30A3, SLC35D2, SLC3A2, ST6GAL1, TAB1, TAF1D, TAF2, TAF4, TBC1D4, TBK1, TBL1X, TBL1XR1, TBXAS1, TERF2, TERT, TEX15, TFDP1, TFG, TLL1, TMED10, TMED2, TNNT1, TNXB, TRAF6, TSEN34, TSPYL2, U2AF2, UBB, UBC, VAMP8, VAV2, VBP1, WIPI1, XCL1, YWHAQ, ZNF830

Column: pcbi.1004765.s016.xlsx-A_Reactome_gene_lists-Unnamed_55
Genes (292): ACOT4, ADRA2B, AGMO, ALG8, ANO2, AP2A2, ARAF, ARHGEF17, ARHGEF6, ARRB2, ATP6V0D2, B2M, B3GNT3, BIRC2, CACNB2, CARM1, CBX5, CBX6, CCDC59, CCL17, CCL4, CCRL2, CDC20, CDC40, CDC42, CDCA8, CDKN1B, CEP43, CEP97, CHRNA1, CHRNA3, CHSY3, CLIP1, CLTA, CNGA2, COL20A1, COL6A2, COL7A1, CSAD, CSF2RA, CSK, CSNK2B, CTNNA1, CTSL, CUL3, CUL5, CXCL11, CYP2A6, CYP3A5, DAB2IP, DGKA, DLG4, DTX3L, DUSP10, DUSP16, DUSP2, DUSP4, DUSP7, DUSP8, ELL, EP300, ETV4, F2R, FBXW7, FERMT2, FGF10, FGF16, FGF20, FGF23, FGF3, FGF4, FGF5, FNTA, FOXO4, FUT8, GABRA3, GALNT6, GAST, GLCE, GNG12, GNG7, GRB2, GSK3A, GSN, GTF2E2, H2AC20, H2AC7, H2AX, H2AZ1, H2BC17, H2BC26, H3C15, HLA-DPA1, HNF4G, HRAS, HSD17B3, IAPP, IFI30, IFNA21, IGLL5, IRS2, ISL1, ITGB7, JAG1, KAT5, KCNH8, KCNJ11, KCNJ6, KIF2A, KIF2B, KIF7, KLHDC3, KNTC1, LAMA3, LDHA, LPCAT4, LY96, LYN, MAD1L1, MAP2K7, MAPK10, MAPK3, MAPKAPK3, MED19, METAP1, MGST3, MLST8, MRPL9, MRPS10, MRPS11, MTA1, MTA2, MTF2, MUC6, NCAPD3, NCAPH, NCOA1, NCOA2, NDUFA11, NDUFB10, NEURL1B, NFKBIA, NFKBIB, NINL, NMNAT3, NOD2, NT5C3A, NUF2, NUP153, NUP155, NUP35, NUP37, NUP43, NUP93, OAS2, OIP5, OMG, OR13A1, ORC1, P3H3, PARD6B, PARP2, PCM1, PCYT1B, PDE3B, PDYN, PELI1, PELI3, PIK3CB, PIK3R3, PLA2G6, PLCG1, PLCG2, PLRG1, POLD1, POLD2, POLD3, POLR2A, POLR2B, POLR2F, POLR2H, POLR2K, POLR2L, PPM1A, PPP1CC, PPP2CA, PPP2R5A, PPP6R3, PRKACA, PRKCB, PRKD1, PSAP, PSMA1, PSMA2, PSMA3, PSMA6, PSMB3, PSMB7, PSMB8, PSMB9, PSMC5, PSMC6, PSMD10, PSMD11, PSMD12, PSMD14, PSMD3, PSMD4, PSMD5, PSMD6, PSMD8, PSMD9, PSME1, PSME3, PSME4, PSMF1, QTRT1, RAD23A, RAD50, RASA3, RELA, RELB, REST, RFC5, RHEB, RNF168, ROCK1, RPL10A, RPL18, RPL29, RPL35A, RPL36, RPL41, RPL6, RPL7A, RPLP0, RPLP1, RPN2, RPS11, RPS12, RPS27A, RPS8, RPS9, RRAGC, RUVBL2, SAA1, SFN, SGK3, SIRT1, SLC11A2, SLC30A5, SLC43A1, SLX1A, SNAP23, SSNA1, ST6GAL2, TAB2, TAF3, TAF4B, TBL1XR1, TBP, TCEA1, TCF7, TERF1, TERF2IP, TFDP2, TGFA, TGS1, TICAM1, TLE1, TLL2, TMED2, TNNT2, TNRC6A, TOP3A, TP53, TRIO, TSEN54, UBA3, UBA52, UBC, UBE2I, UPF3B, VAMP2, VAV3, VCAN, WFS1, XBP1, XCL2, XRN2, YIPF6, YWHAZ

Column: pcbi.1004765.s016.xlsx-A_Reactome_gene_lists-Unnamed_56
Genes (285): ACOT6, ADRA2C, AGPAT1, ALG9, ANO3, AP2B1, ARHGAP4, ARHGEF18, ARHGEF7, ARTN, ATF1, ATP6V0E1, B3GNT4, BAD, BIRC3, CACNB3, CBX8, CCL19, CCL5, CCNC, CD177, CDC23, CDC5L, CDK1, CETN2, CHN1, CHRNA2, CHRNA4, CHUK, CLTB, CNGA4, CNKSR1, COL21A1, COL6A3, COP1, COPA, CRYL1, CSF2RB, CTDNEP1, CTH, CTNNA1, CTNNB1, CTSS, CUL3, CX3CL1, CXCL12, CYP2A7, CYP3A7, DAB2IP, DGKB, DLG4, DUSP1, DUSP16, DUSP2, DUSP4, DUSP5, DUSP8, DUSP9, DZIP3, ELMO1, ELP1, EME1, F2RL2, FBXW11, FBXW8, FGA, FGF16, FGF17, FGF22, FGF3, FGF4, FGF5, FGF6, FLNA, FOXM1, FRAT1, FRS2, GABRA4, GALNT7, GANAB, GAS2, GCG, GNG13, GNG8, GNS, GSK3A, GSK3B, GTF2F1, GZMB, H2AC14, H2AZ1, H2BC12L, H2BC21, H2BC26, H4C1, HAT1, HLA-DPB1, HSP90AA1, IFI35, IFNA4, IHH, ITGB8, JAG2, JUNB, KCNJ1, KCNJ9, KCNS3, KDM4A, KIF2B, KIF2C, KIF5A, KIT, LAMA5, LCLAT1, LDHB, LMNA, LPGAT1, MAD1L1, MAD2L1, MAG, MAP2K1, MAP3K5, MAPK11, MED20, MEF2A, METAP2, MKS1, MOV10, MRPL18, MRPS10, MRPS11, MRPS12, MSN, MTA2, MTA3, MTR, MUC7, NCAPG2, NCOA2, NCOA3, NDC80, NDUFA12, NDUFB11, NFKBIB, NOD1, NOTCH1, NPHP1, NT5E, NUP107, NUP155, NUP160, NUP37, NUP43, NUP50, NUP98, OAS3, OR13C2, ORC2, P4HB, PANK1, PARD6G, PCNA, PCNT, PCYT2, PDE5A, PELI1, PELI2, PHF1, PIK3CD, PLA2G4A, PLCG1, PLEKHG2, POLD2, POLD3, POLD4, POLR1F, POLR2A, POLR2B, POLR2C, POLR2H, POLR2I, POLR2L, POM121, PPIE, PPP2CA, PPP2CB, PPP2R5B, PPP3CA, PREB, PRKAA1, PRKACA, PRKACB, PRKAR2B, PRKCG, PSAP, PSMA2, PSMA3, PSMA4, PSMA7, PSMB4, PSMB8, PSMC1, PSMC6, PSMD1, PSMD11, PSMD12, PSMD13, PSMD2, PSMD4, PSMD5, PSMD6, PSMD7, PSMD9, PSME1, PSME2, PSME4, PSMF1, PTPN1, QTRT2, RAD23B, RAD51, RASA4, RHNO1, RIPK1, RIPK2, RNF2, ROCK2, RPL11, RPL18A, RPL3, RPL36, RPL36A, RPL5, RPL7, RPL8, RPLP1, RPLP2, RPS10, RPS12, RPS13, RPS27A, RPS9, RPSA, RPTOR, RRAGD, SAP18, SCG3, SEC61A1, SEMG1, SKP1, SLC12A1, SLC17A3, SLC30A6, SLC43A2, SLX4, SNAPIN, ST6GALNAC1, TAB3, TAF4, TAF5, TCEA1, TCF7L1, TERF1, TERF2, TEX12, TGFB1, TLE2, TLR3, TM7SF2, TMED10, TNNT3, TNRC6B, TRAPPC1, TUBA1A, UBA52, UBB, UBE2I, UBE2N, VCP, VTN, WIPI1, XCR1, XPOT, YIF1A, YWHAB

Column: pcbi.1004765.s016.xlsx-A_Reactome_gene_lists-Unnamed_57
Genes (281): ACOT7, ADRB1, AGPAT2, ANKRD28, ANO4, AP2M1, ARHGEF1, ARHGEF2, ARHGEF9, ATP6V0E2, B3GNT5, BAD, BCL10, BNIP2, BRAF, CACNB4, CCAR2, CCL2, CCL7, CCNH, CD2, CD36, CDC25A, CDK11A, CDK7, CEP43, CHCHD1, CHN2, CHRNA3, CHRNA5, CLTA, CLTC, CNGB1, CNKSR2, COL22A1, COL6A5, COPB1, CSGALNACT1, CSK, CTNNB1, CTNND1, CTSV, CX3CR1, CXCL13, CYP2B6, CYP46A1, DAB2IP, DAO, DGKD, DLG4, DSN1, DUSP1, DUSP10, DUSP2, DUSP4, DUSP5, DUSP6, DUSP9, EGF, EME2, ERAP1, ERCC2, F2RL3, FGB, FGF17, FGF18, FGF23, FGF4, FGF5, FGF6, FGF7, FLNC, FRAT2, FYN, FZR1, GABRA5, GALNT8, GCGR, GFPT1, GNG2, GNGT1, GPC1, GSK3B, GSN, GTF2F2, H1-0, H2BC1, H2BC12L, H2BC21, H3-3A, H3C15, HAUS2, HBEGF, HCFC1, HLA-DQA1, IFI6, IFNA5, IGFBP7, ING3, ITSN1, JAM2, JUN, KAT2A, KCNJ10, KDM4B, KIF2C, KIF5B, KITLG, KNTC1, LAMB1, LPCAT1, LPIN1, LRPPRC, MAD2L1, MAP2K3, MAP4K4, MAPK14, MAPRE1, MARCKS, MBTPS1, MED21, MEF2C, MERTK, MRPS11, MRPS12, MRPS14, MTA3, MTOR, MTRR, MUCL1, MYO7A, NCAM1, NCAPH2, NCOA6, NDE1, NDUFA13, NDUFB2, NFATC1, NOD1, NOD2, NOTUM, NPHP4, NR1H4, NT5M, NUMB, NUP133, NUP160, NUP188, NUP43, NUP50, NUP54, NUP58, OASL, OR13C3, ORC3, PANK2, PCOLCE, PDE9A, PELI2, PELI3, PEMT, PHF19, PIAS4, PIK3R1, PLCB1, PLCG2, PLEKHG5, PLK1, POLA1, POLD3, POLD4, POLE, POLR1A, POLR2B, POLR2C, POLR2D, POLR2J, POLR2K, POM121, PPM1B, PPP2CB, PPP2R1A, PPP2R5C, PPP3CB, PRKAA2, PRKACB, PRKACG, PRKCI, PROS1, PRPF19, PSMA3, PSMA4, PSMA5, PSMA8, PSMB5, PSMB9, PSMC2, PSMD1, PSMD10, PSMD12, PSMD13, PSMD14, PSMD3, PSMD5, PSMD6, PSMD7, PSMD8, PSME1, PSME2, PSME3, PSMF1, PTCH1, PTPN11, RAB1A, RAD51C, RAE1, RASAL1, RBX1, RMI1, RNF125, RPA1, RPL12, RPL19, RPL30, RPL36A, RPL37, RPL6, RPL7A, RPL9, RPLP2, RPS10, RPS11, RPS13, RPS14, RPS27A, RPSA, RRAGA, RRAS, RRM2B, SAP30, SCRIB, SDCCAG8, SEC61A2, SELP, SGMS1, SKP1, SLC12A2, SLC30A7, SLC4A1, SLC9B1, SMARCD3, SNCA, SNX2, SPIDR, ST6GALNAC2, STING1, SUFU, TAF4B, TAF6, TCF7L2, TERF2, TERF2IP, TGFBR1, TINF2, TLE3, TMED2, TNIP2, TNRC6C, TPM1, TRAPPC10, TSLIG1, TUBA4A, UBA52, UBB, UBC, UBE2N, UBE2V2, UBTF, XBP1, YWHAE, ZBTB17

Column: pcbi.1004765.s016.xlsx-A_Reactome_gene_lists-Unnamed_58
Genes (276): ADRB2, AGPAT3, ANO5, ANPEP, AP2S1, ARHGEF11, ARHGEF3, ATP6V1A, AVP, B3GNT6, BCL2L11, BLK, BOC, BRAP, CALM1, CCL20, CCNA1, CCNT1, CCR1, CD244, CDC25B, CDK11B, CDK19, CDK8, CHD9, CHRNA4, CHRNA6, CLTCL1, CNKSR1, CNTRL, COL23A1, COL6A6, COPB2, CREB1, CSGALNACT2, CTTN, CUL3, CXCL1, CXCL16, CYP2C18, CYP4A11, DBH, DCC, DEPDC1B, DGKE, DLG4, DST, DUSP1, DUSP10, DUSP16, DUSP4, DUSP5, DUSP6, DUSP7, EGF, EGFR, EMD, EP300, ERAP2, ERCC3, F5, FGF1, FGF18, FGF19, FGF3, FGF5, FGF6, FGF7, FGF8, FOXM1, FZD1, GAB1, GABRA6, GALNT9, GAN, GFPT2, GHRL, GNG3, GNGT2, GPC2, GTF2H1, GZMB, H1-1, H2BC26, H2BC3, H3-3A, HBEGF, HDAC1, HLA-DQA2, HSP90AA1, IFIT1, IFNA6, IL1A, ILK, ING4, IRS1, JAM3, KALRN, KAT2A, KAT2B, KCNJ11, KIF5C, KL, KNTC1, KPNA2, LAMB3, LEMD2, LPCAT4, LPIN2, MAP2K4, MAPK1, MAPK3, MAPRE1, MASP1, MBTPS2, MDH2, MED22, MIS12, MMP1, MRPS12, MRPS14, MRPS15, MYD88, NAPEPLD, NAT1, NCAN, NCOR1, NDEL1, NDUFA2, NDUFB3, NEK6, NLK, NOD2, NUDT1, NUMB, NUP107, NUP160, NUP188, NUP205, NUP42, NUP50, NUP54, NUP62, ODF2, OR13C4, ORC4, PANK3, PCOLCE2, PECAM1, PELI1, PELI3, PGS1, PIAS1, PIK3R2, PLCB1, PLCB2, PLD1, PLK4, PLXNB1, POLA2, POLD1, POLD4, POLE, POLE2, POLR1A, POLR1B, POLR1H, POLR2C, POLR2D, POLR2E, POLR2K, POLR2L, POMC, PPP2CA, PPP2R1A, PPP2R1B, PPP2R5D, PPP3R1, PRDM4, PRKAB1, PRKACG, PRKCD, PSAP, PSEN2, PSMA4, PSMA5, PSMA6, PSMB1, PSMB6, PSMC1, PSMC3, PSMD10, PSMD11, PSMD13, PSMD14, PSMD2, PSMD4, PSMD6, PSMD7, PSMD8, PSMD9, PSME2, PSME3, PSMF1, PTCH2, PTPN6, PTTG1, PVR, RAB1B, RAE1, RAN, RASAL2, RBBP8, RBX1, RFC1, RMI2, RNF135, RPL13, RPL21, RPL31, RPL37, RPL37A, RPL7, RPL8, RPLP0, RPS10, RPS11, RPS12, RPS14, RPS15, RPS6KA1, RRAGB, SAE1, SAP30L, SCMH1, SCO1, SCUBE2, SEC61B, SEMA3A, SERPINA1, SFI1, SGMS2, SLC12A3, SLC30A8, SLC4A10, SLC9B2, SMURF1, SNX5, SREBF1, ST3GAL1, ST6GALNAC3, TAF5, TAF9, TERF2IP, TGFBI, TGFBR2, TINF2, TLE4, TNRC6A, TOP3A, TP53, TPM2, TRAF6, TRAPPC1, TRAPPC2, TREX1, TUBB, UBA3, UBA52, UBB, UBC, UBE2I, UBE2V2, UIMC1, YIF1A, YWHAG

Column: pcbi.1004765.s016.xlsx-A_Reactome_gene_lists-Unnamed_59
Genes (275): ACOT8, ADRB3, AGPAT4, ANO6, AP3M1, APBB1IP, ARHGEF12, ARHGEF4, ATP6V1B1, AVPR1A, B3GNT7, BLMH, BRAF, BRK1, CAMK2A, CCL21, CCNA2, CCNT2, CCR10, CD36, CDC25C, CDK2, CDK8, CDK9, CHRNA5, CHRNA7, CKAP5, CLVS1, CNKSR2, COL24A1, COL9A1, COPE, CRK, CSNK1D, CSPG4, CXCL10, CXCL2, CYBA, CYP2C19, CYP4A22, DAB2IP, DBT, DEPDC7, DGKG, DSCAM, DUSP1, DUSP10, DUSP16, DUSP2, DUSP5, DUSP6, DUSP7, DUSP8, EGFR, ENSA, ERBB2, ERCC1, F8, FAU, FBXO17, FGF10, FGF19, FGF2, FGF4, FGF6, FGF7, FGF8, FGF9, FZD2, GABRB1, GALNTL5, GHSR, GLB1, GNG4, GPC3, GRB2, GTF2H2, H1-0, H1-5, H3-4, HAUS2, HDAC10, HDAC2, HECTD1, HIRA, HLA-DQB1, IFIT2, IFNA7, IL6, ING5, INS, IRS1, IRS2, ITGA6, KAT2A, KAT2B, KCNJ12, KDR, KLB, KLF4, KRABD3, LAMC1, LEMD2, LEMD3, LIG3, LIN37, LPIN1, LPIN3, MAP2K6, MAPK10, MAPK7, MASP2, MED23, MIS12, MPC1, MRPS14, MRPS15, MRPS16, MYDGF, NAT2, NCOR2, NDC80, NDUFA3, NDUFB4, NECTIN1, NEK7, NFASC, NFKB1, NMT1, NRAS, NSD2, NSL1, NUDT15, NUP133, NUP205, NUP210, NUP37, NUP54, NUP62, NUP85, OFD1, OR13C5, ORC5, PACS1, PANK4, PARD6A, PATJ, PELI2, PHOSPHO1, PIK3C3, PIK3R3, PLA2G4A, PLCB2, PLCB3, PLD2, PLOD1, PML, POLD1, POLD2, POLE, POLE2, POLR1B, POLR1C, POLR2D, POLR2E, POLR2F, POLR2L, PPP1CB, PPP2CA, PPP2CB, PPP2R1B, PPP2R5D, PPP2R5E, PRIM1, PRKAB2, PRKCI, PSENEN, PSMA1, PSMA5, PSMA6, PSMA7, PSMB10, PSMB7, PSMC2, PSMC4, PSMD11, PSMD12, PSMD14, PSMD2, PSMD3, PSMD5, PSMD7, PSMD8, PSMD9, PSME1, PSME3, PSME4, PSMF1, PTGIS, PTH, RAC1, RAN, RANBP2, RASAL3, RB1, REC8, RFC1, RFC2, RNASEL, RNF168, RNF216, RPL13A, RPL22, RPL32, RPL37A, RPL38, RPL7A, RPL9, RPLP1, RPS11, RPS12, RPS13, RPS15, RPS15A, RPS27A, RPS6KA2, RRAGC, RRP8, SAP130, SAR1B, SCG3, SCMH1, SCO2, SEC61G, SEH1L, SEL1L, SEMA3E, SERPINE1, SGPL1, SHC1, SLC12A4, SLC31A1, SLC4A2, SLC9C1, SMURF2, SNX9, SSNA1, ST3GAL2, ST6GALNAC4, SUDS3, TAF6, TAF9B, TBL1X, TERT, TGIF1, TNRC6B, TOPBP1, TP53, TPM3, TRAPPC10, TRAPPC2L, TRIM21, TRRAP, TTR, TUBB4A, UBA52, UBB, UBC, UBE2C, UBE2M, UIMC1, USP7, VAV1, YWHAH, ZBTB17

Column: pcbi.1004765.s016.xlsx-A_Reactome_gene_lists-Unnamed_60
Genes (270): ACOT9, AGPAT5, ANO7, APCS, APP, ARHGEF16, ARHGEF6, ATP6V1B2, AVPR1B, B3GNT8, BLNK, BRAP, BTC, CAMK2B, CCL22, CCNE1, CCR2, CCR5, CD44, CDC26, CDK4, CDKAL1, CHD9, CHRNA6, CHRNA9, CLASP1, CLVS2, COL25A1, COL9A2, COPG1, COXFA4, CREB1, CRKL, CSNK1E, CSPG5, CXCL11, CXCL3, CXCL8, CYBB, CYP2C8, CYP4B1, DCT, DGKH, DLC1, DLG4, DSCAML1, DUSP10, DUSP16, DUSP2, DUSP4, DUSP6, DUSP7, DUSP8, DUSP9, ELMO1, ERBB3, ERCC2, ERCC6L, FBXO2, FCER1G, FEN1, FGF16, FGF2, FGF20, FGF5, FGF7, FGF8, FGF9, FGFR1, FZD3, GABRB2, GALNTL6, GMPPA, GNA11, GNG5, GPC4, GRK2, GSK3A, GTF2H3, H1-1, H1-2, H2AC4, H2BC5, HDAC2, HECTD3, HLA-DQB2, HSP90AA1, HUS1, IFIT3, IFNA8, IGH, IQGAP1, IRS2, ITGA6, ITGB4, JADE1, KAT2B, KCNJ14, KIT, KRABD4, LAMC2, LCK, LEMD3, LEP, LFNG, LIG4, LIMK1, LIN52, LMNA, LPIN2, LUM, MAP2K7, MAPK11, MAPK8, MBL2, MBOAT1, MED24, MPC2, MRPS15, MRPS16, MRPS17, MRTFA, NDE1, NDUFB5, NECTIN2, NEK9, NFKB1, NFKB2, NFYA, NMT2, NNMT, NRCAM, NSD2, NUDC, NUDT16, NUP153, NUP210, NUP214, NUP43, NUP62, NUP85, NUP88, OLR1, OR13C8, ORC6, OS9, PAFAH1B1, PAK2, PC, PDE6A, PELI3, PIK3R4, PISD, PLCB3, PLCB4, PLD3, PLOD2, POLD2, POLD3, POLE2, POLH, POLR1C, POLR1D, POLR2E, POLR2F, POLR2G, PPP1R12A, PPP2CA, PPP2CB, PPP2R1A, PPP2R5D, PRIM2, PRKACA, PRKAG1, PRKCD, PSEN2, PSMA2, PSMA6, PSMA7, PSMA8, PSMB11, PSMB8, PSMC3, PSMC5, PSMD12, PSMD13, PSMD2, PSMD3, PSMD4, PSMD6, PSMD8, PSMD9, PSME1, PSME2, PSME4, PSMF1, PTH1R, PTPN11, RAC2, RANBP2, RB1, RBM8A, RBPJ, RBX1, RFC2, RFC3, RNF4, RPA1, RPL14, RPL23, RPL34, RPL38, RPL39, RPL8, RPLP0, RPLP2, RPP14, RPS12, RPS13, RPS14, RPS15A, RPS16, RPS27A, RPS6KA3, RRAGD, RSAD2, RXRA, SAP130, SAP18, SCARB1, SCFD1, SEH1L, SELP, SEMA4A, SERPINF2, SESN1, SGPP1, SHH, SLC12A5, SLC39A1, SLC4A3, SLC9C2, SMC1A, SORT1, SOS1, ST3GAL3, ST6GALNAC5, TAF9, TAP1, TBL1X, TBL1XR1, TBP, TGIF2, TINF2, TNRC6C, TPM4, TRAPPC2, TRAPPC3, TRIM32, TUBA1A, TUBB4B, UBA52, UBB, UBC, UBE2D1, UBN1, USP7, UVSSA, VAV2, YWHAQ
